Paper: PMC5025753
Gene lists read by software from the paper's tables and supplementary files (Rummagene). Names were converted to human gene symbols, whatever the organism studied; row order is not kept.

Column: srep33407.nxml--Gene_symbol
Caption: FRS2α, in HASMCs cultured under growth conditions, led to increased expression of TGFβ-related genes (**Table 1**)  qRT-PCR array (ratio) of Human TGFβ/BMP Signaling PathwayMECOMMYCNOGPDGFBRUNX1SMAD1SMAD2SMAD4SMAD5SMURF1STAT1TGFβ2TGFβ3TGFβITGFβR1TGFβR2TGFβR3TGFβRAP1TGIF1TNFSF10
Genes (47): BMP4, CHRD, HERPUD1, CDKN2B, IL6, IGF1, GDF6, INHBB, COL1A1, IGFBP3, GSC, GDF3, IFRD1, EMP1, CDKN1A, INHA, BMP6, AMHR2, BMP5, BMPER, GDF5, COL1A2, LEFTY1, LTBP2, BAMBI, CDKN1B, GADD45B, LTBP1, BMPR1B, GDF7, BMPR1A, BGLAP, GDF2, BMP7, ATF4, BMPR2, ID2, DCN, FOS, BMP3, ACVR1, FST, DLX2, INHBA, BMP1, ID1, AMH

Column: srep33407.nxml--Gene_symbol_1
Genes (13): STAT1, SMAD1, TGIF1, SMAD5, SMAD4, MYC, RUNX1, MECOM, PDGFB, NOG, SMURF1, SMAD2, TNFSF10
